Paper: PMC11843817
Source: Rummagene, which extracts columns of genes from supplementary tables. Genes are given as human symbols even where the study used another organism, and not in the table's order.

Column: 12885_2025_13731_MOESM2_ESM.csv--probeID
Genes (172): RRP15 MFAP2 GNPAT L1TD1 MTFR1L CAPZA1 CNKSR1 RAB29 OBSCN DSTYK SDCCAG8 SNTG2 S100A16 LRRC7 PPP1CB EVA1B EDEM3 WARS2 NUDT17 FHAD1 NPR1 NME7 ALDH9A1 PPIE MORN1 GPR37L1 HFM1 CZIB PARK7 METTL18 FLG PEF1 TSHB DRC8 GPX7 NPHP4 CHML FAM228A TMEM81 C1orf159 TNNI3K MATN3 F11R SLC35E2B MEAF6 BGLAP EIF2D ODF2L SZT2 GBP3 PAQR6 VSIG8 FPGT STPG1 ARPC5 TIMM17A ASCL5 C1orf115 MSH4 CNIH4 INPP5B CAPN9 C1orf21 ARHGEF19 GEN1 EVI5 UROD EMC1 COA6 TRMT61B PHACTR4 ZNF669 WRAP73 LAMC2 PLA2G2C TOR3A SPATA6 CD46 ATP5IF1 CASP9 FAM110D PM20D1 GSTM5 PSRC1 PPT1 RHD SCYL3 HORMAD1 MGST3 ACP6 PXDN NBPF3 RIT1 C4BPB S100A13 DRAM2 LRRC8B TNN FAM228B LCLAT1 ANGEL2 TRAPPC12 DNALI1 MACO1 SEMA4A TDRD5 MAST2 FBXO42 MAN1C1 TATDN3 NUCKS1 LDAH HRNR ACADM C1orf174 H6PD GSTM3 SOX11 ST7L CPLANE2 GBP1 ZNHIT6 CEP104 AGT TDRD10 OVGP1 FMO5 SLC5A9 C1orf50 RCC2 ARNT SMIM1 ZNF124 ZNF496 MAEL ITGB3BP MTHFR TAF1B CELSR2 DDX59 THEM4 PIK3CD PERM1 H3-3A LPIN1 THBS3 MUL1 GBP7 TDRKH MROH7 CD55 SF3A3 NDUFS5 SLC44A3 IRF6 KYAT3 GLMP LDLRAP1 S100A1 RHCE PLA2G5 ERO1B DFFB IBA57 CREB3L4 CROCC SVBP TMIGD3 ABCD3 TMEM183A CHD1L CC2D1B

Column: 12885_2025_13731_MOESM2_ESM.csv--Gene
Genes (173): GBP3 H6PD ST7L ZNHIT6 RHD TSHB MROH7 RRP15 CHD1L ARPC5 ATP5IF1 CHML ASCL5 ITGB3BP TDRD5 MTHFR TDRKH GLMP ANGEL2 COA6 ADORA3 C4BPB PEF1 C1orf21 MTFR1L EVI5 SF3A3 RHCE ACADM SMIM1 C1orf159 TNN BGLAP KYAT3 ZNF124 FMO5 TRMT61B ZNF496 PARK7 S100A13 SOX11 CAPZA1 RAB29 DNALI1 GSTM3 GPR37L1 NPR1 DFFB LDLRAP1 CROCC HFM1 MMP23B THEM4 NPHP4 MGST3 TMEM81 CREB3L4 L1TD1 HRNR NUDT17 IBA57 ZNF669 LRRC8B MUL1 GSTM5 FLG PPP1CB THBS3 TATDN3 ODF2L C1orf115 SLC5A9 S100A1 FHAD1 TDRD10 STPG1 TNNI3K HORMAD1 LRRC7 DRC8 TRAPPC12 MAEL SEMA4A TMEM183A PXDN GEN1 SZT2 LAMC2 FAM228B GPX7 PLA2G2C UROD FAM228A FPGT ERO1B SLC44A3 DRAM2 MATN3 PERM1 TOR3A CNIH4 SDCCAG8 RCC2 PAQR6 FBXO42 EMC1 OBSCN CELSR2 DSTYK C1orf174 NBPF3 LPIN1 OVGP1 CC2D1B SNTG2 CASP9 MSH4 CNKSR1 SCYL3 CPLANE2 MORN1 AGT EDEM3 S100A16 SVBP WARS2 LCLAT1 GBP1 ACP6 SLC35E2B H3-3A CD55 LDAH NME7 CEP104 EVA1B METTL18 MACO1 CD46 FAM110D NDUFS5 WRAP73 PHACTR4 NUCKS1 MAST2 PSRC1 PPT1 EIF2D TAF1B C1orf50 ALDH9A1 GBP7 PM20D1 INPP5B MFAP2 TIMM17A GNPAT PLA2G5 VSIG8 RIT1 CZIB MAN1C1 ARNT PIK3CD MEAF6 CAPN9 IRF6 DDX59 ARHGEF19 PPIE ABCD3 SPATA6 F11R

Column: 12885_2025_13731_MOESM6_ESM.csv--TOP300_PPCs
Genes (262): CAMK4 MPP7 MAL MYC PPAN-P2RY11 PTGER2 RBM6 SF1 TRABD2A RPL17 FAM117B RPL10A UBXN11 SAMD11 RPL24 TCEA3 BTG2 FLT3LG ZFP36L2 RNF216 LDLRAP1 TNK1 PTMA IL7R RPS8 EEF1D SESN1 SESN3 CD3D CYTH1 STK38 RPL41 KLF12 EIF1 EIF3C INO80E RPL31 RPS10-NUDT3 EGR1 FOS EDAR RPL17-C18orf32 GIMAP4 RPS4X DDIT3 C1orf56 RPL7A RPL19 PASK RPS15A RPS24 EPB41 RPL13 STK16 PLEKHB1 LEF1 RPL4 TMC8 RNF144A CEACAM21 EVL DPEP2 TXNIP RPL23A SORL1 RPS20 ACTN1 CD55 TLE5 ANKRD36 ANK3 USP54 LIMD2 ABLIM1 TTC3 GPR183 SMDT1 RPS14 RPS27 TMSB10 RPS27A EIF4B CDC42SE1 ACTB SDR39U1 S1PR1 TMEM63A RPS15 RPL32 DGKA RPS9 RASA4B DYNLT4 FOXP1 IRAK4 CITED2 MGAT4A TNRC6B IL16 RPS3A RPL26 HLA-B P2RY11 CHUK RPS11 RPL29 POLR2J3 DLG4 PFDN5 RPL15 HSBP1L1 TXK GIMAP1 RPL6 RNF39 RPL36 RPLP0 TMA7 RPLP1 MARCKSL1 GIMAP5 PLAC8 RPS2 ZNF101 ATM ICAM2 PPP3CB C1orf162 SERINC5 SPPL2B RASGRP2 RPL13A IFNGR2 RPL5 CIRBP RPL37 TMSB4X HLA-C LIME1 RPS19 NUAK2 SCML4 TC2N DRAM2 RPL35A IFITM1 TWIST1 SRSF5 RPL30 NOG DENND2D ANKRD55 DHRS3 CD52 RPS7 CCNL2 FAM153A FTL PPP3CA RPSA RPL28 RPL8 RPL10 HLA-A ITGA6 ATXN7 NOSIP JUNB BRAF RPL18 RPS10 PABPC1 ADD3 IL24 CCR7 THEM4 COMMD6 PHKG1 RPL38 RPL14 PXN JUN PIK3IP1 THOC3 IL6R RASA1 ZBTB20 RPS12 ARHGAP15 RPLP2 RPL37A RPS16 RPS13 GIMAP8 EEF1G RPL11 TMEM71 POLR2J2 RPL35 APBA2 ZSCAN18 IKBKB MDM4 RASA4 RPL27 TMEM204 RASA3 FBLN5 MCMDC2 HNRNPH1 RHCE NPM1 SPINT2 TNRC6C FOSB FAU PNISR TMEM123 RPS25 EIF3CL TOMM7 RPL3 GIGYF1 H3-3A PMS1 EP300 GRIN3B EEIG1 RPS6 RPS5 RPS3 RPS18 TRAF6 LY9 EEF1A1 RPL27A GIMAP7 RPS23 RPS29 UBA52 KCNA3 IER2 OPRM1 RPL12 EEF1B2 TPT1 KLF3 RPL22 RPL34 KLF2 UNKL MROH8 RPL23 BACH2 GGT7 LPAR6 TRAF3IP3 RPL39 B2M HNRNPA1 DGAT1 TCF7

Column: 12885_2025_13731_MOESM7_ESM.csv--WGCNA_Grey
Genes (1515): PCBP1 IL3RA NT5DC2 POU5F1B LPCAT2 IL18 CLDN14 CLEC4F CXCL3 GREP1 ALB HOGA1 MAB21L3 CLCN1 SLC17A1 PPBP SRPX2 PRSS41 DNAAF3 CALML6 OBP2A ZBED2 L3MBTL1 BAMBI CADPS SHB MT-ND6 FBXO44 TMEM217 SLC38A3 RLN2 CAMKV PSMD9 C10orf95 BHLHE41 EDAR DBNDD1 PRDM13 ABO CFAP43 ANKMY1 GPCPD1 C6orf141 C10orf105 TSACC DHRS2 AOC2 REG3A NPM2 TBX4 SFTA2 KCNG3 NPFFR1 RELT ABHD1 PET100 RNF208 C2CD4A ALOXE3 CCNE1 SCGB2A1 NPSR1 SRCIN1 GPC2 COQ8A TBX10 KCNH8 VSIG1 BHLHA9 CDIP1 MYBPHL NRAP RNF225 KLHL35 EREG RNF182 EIF4A1 LBP ANKRD1 SLC6A14 ANKRD18B C1orf105 SYNE4 BRINP3 MCIDAS KCNT1 DHPS WFDC10B CDR2L CYP4Z1 ZSCAN1 NTN4 EPHB2 RPL22L1 INO80B RAET1G C2orf81 RNF39 SIRT4 TNFRSF11A SLC2A8 RAB6B HSPA6 MUC5AC NMUR2 FOXM1 CLCA1 ZNF556 MYH4 ELFN1 PIK3C2G BTNL9 DMKN ROBO2 TBX6 ANGPTL5 GAREM2 HABP2 WFDC10A CRELD1 KIF25 MMP10 TYRP1 ARPC1B NKX2-1 KLC3 PCDHB9 SLCO5A1 SOX14 DKK4 SMC1B LY6G6C IL17A DSG4 SMCO2 TRIM40 CHRNA1 ZNF114 CAPN12 CAMK2A MATCAP2 RXFP3 CA5A SELENOH KRT75 INTS13 GFI1B SAA2 B9D1 DMRTA2 VSIG8 AREG MROH6 CD36 SOX15 EPHA8 RANGRF NPTX2 VNN1 SLC9A7 TERT DEFA6 NICOL1 SLC5A10 CCR8 TCF24 LAIR2 SPATA17 HAMP PPP1R35 GOLGA6L2 EVPL KRTAP3-2 VSNL1 SLC25A27 KRT18 ADH6 PSORS1C2 IRX3 PPFIA4 AZGP1 KLK8 TMPRSS3 TNFSF15 PLCB4 EPGN NME1 MDFI ESM1 CFAP119 WFDC3 GRB7 CHPF SBSPON ZNF280A CCDC187 TMEM198 GFUS KLK11 ENKUR VLDLR CSNK2B PIWIL1 LRFN4 GET4 GPR78 AARSD1 ASAP1 MSL3B RPP21 TTC29 STRIP2 C1QTNF1 IL11RA NPY2R XKRX EVX1 KCNE3 TTYH3 RPL26 CPNE7 FJX1 CFAP74 MYH7B NXT1 CCDC198 ISM2 PRSS56 SPMIP8 HBB IL17C MPG NDRG4 CTSH MYO3B KIAA1549L SLC30A2 PRSS1 PET117 GCM1 TOX SAMD15 BFSP1 SHLD1 PHLDA1 RNFT2 IL27RA SCART1 RASL10B HINT2 F12 ASIC1 C20orf204 IGF2 STK31 CFB IFITM1 PDIA2 ZNF117 IGFL3 CP ENTPD3 SERPINF2 ARL6IP4 SST CYP2W1 CITED1 RPS15 NEK5 CALB2 TG CNPY2 LBX2 MINAR1 IL2 PGF FBXO2 DLX5 SIX3 RNASEH2A PRDM12 INSIG1 KRT23 NPY4R C10orf143 NECTIN4 KRT4 FXYD1 ATP6V1C2 CCNA1 CILP2 RBP3 SH3TC2 ACY1 EIF4EBP1 CLDN6 SEC14L4 CACNG4 MYH16 TREM2 PLK5 FADS2 TYRO3 ERFE PALD1 KRT15 LRRC10B QPCT AANAT RHBDL1 PROZ NHS INSL5 ZNF385B TRIM71 FGF8 PODXL2 KRT7 PTPRU C22orf31 PCOLCE2 ULBP1 GPR119 SEMG1 KRT24 PTPMT1 DACH1 TRABD NRG1 KLK7 GDF15 NQO1 INHBE NQO2 RNASE1 MOCOS KREMEN2 TMEM52 CHRND SRRM5 HES7 CHAC1 CKMT2 PMAIP1 TRPV4 ALKBH6 CCNP CST4 ZNF850 UROC1 ALKAL2 RGS10 CYP2F1 DOK7 FRMD5 DDIT4 PNPLA3 AKAP4 MEGF11 WT1 SLC4A8 SCN4A PRKN CARD16 DRAM1 IRX5 SHISA3 IGFN1 BACE2 GPR17 KLK6 SNAI1 MMP12 SARS2 CTTNBP2 LRRC43 MYEOV IRAK2 TTLL9 FBXO16 HOXC11 SULT1C2 CELSR1 PLA2G4B TP73 ITGB8 KLK10 TFF2 IGFBP1 C16orf95 APOBEC3A IL1A COLEC11 ZSCAN18 GABRB1 CCL20 ALPK3 FUT1 GCHFR MUTYH ATAD3C IZUMO2 MMP9 ZDHHC1 NMU S100A2 RAMACL CBLIF SERPINA7 AQP5 MS4A15 VTCN1 TDO2 ORM2 CFAP99 ROPN1 HEPACAM2 RARG TREX2 TEAD4 TMIE NOTUM ERICH2 KRT37 FBXL8 FXYD4 TMEM92 C9orf57 HCN1 HES6 CFAP20DC FDXR CXCL10 SLC1A5 DPEP3 RDH12 GRK1 PFKFB3 AKR1C8 CXCL1 MSTN FIBCD1 SMIM45 CABCOCO1 ANAPC11 FGF3 CYP39A1 ARG2 NXPE2 DMRT1 CRIPTO3 LHFPL7 MEX3A GPR27 ADRA2C AKR1C3 SPATA12 FOXD4 STRA6 NXF3 SOX1 GCG NWD2 LHX5 SP8 EEPD1 DNAH2 ASPHD1 FUT8 LYPD6B ASNS ZNF697 TLCD3A PMFBP1 C2CD4D RPS10 DNAH17 NOD2 FNDC10 TMPRSS5 AMELX KIF12 PAM16 SLC2A12 IFI30 HTRA4 PKP1 FKBP5 SIX1 RPH3A XIRP1 GZMA CCDC78 TBPL2 GRPR EN2 KIF4B NNAT GRIN2D IGF2BP3 DMBX1 TRPM2 NPY4R2 KCNN4 KCNJ11 ZFPM1 GSDMA CSAG1 CCDC85A MYOM3 MSLN HSPA4L RELL2 BCKDHA CRIPTO ELF5 LCN10 MYADML2 SLC28A3 VARS2 BRICD5 TMEM132D GATA4 WNT8B SEC14L6 SNX10 SAXO5 TMEM213 SFTPD APCDD1 SERPINA4 CFI EFNA3 EGR4 ADGRG7 CLYBL FKBP4 KRTAP13-2 DYNLRB1 IRX2 ARHGEF19 TYMS FLT3 S100P LEF1 CLIC3 RTN4R CYP4F8 ATG9B DSC3 SNTG2 ALDH3B2 CARD14 TACSTD2 NAT16 GOLGA7B CFAP92 CFAP251 TM7SF2 TNNT2 CYP4X1 PCSK1 NXPH1 BMAL2 GJB5 DAPL1 WNT5A APOC1 CHST4 TCN1 LZTS3 PPM1N GLDN ACTBL2 MMP8 GRIN3B KCNH4 PERP RSPO2 FNDC11 HOXB13 RNF224 POU4F1 ATP5MF PRR36 LDLRAD1 KRTCAP2 VENTX ASGR1 MRPL38 CCDC74A OPN4 CDH3 DUSP2 MYBPC3 SLC35D3 LRRC46 CPT1B GHR MTHFS CCDC40 SYT8 TBX15 TTC16 CXCL11 KRT1 APLN MAGEA6 JAG2 GOLGA8B PAH PADI3 SLC26A9 RDH16 PPP2R2C KIF5C TTC9 RP1 IFITM2 EDNRA AGRN NPY1R TM4SF1 STC2 NPAS2 GDF11 FBXO43 FOSL1 FOXQ1 KLRF1 ANKRD39 PSMA6 TLX1 HS6ST2 CALML3 CACNB2 FAM169A ANKRD33 IGF1 AKR1E2 MEX3D ACTL10 TUBA4B TMEM205 DSG3 SPATA31E1 OTX1 LRRC61 ADAM8 SHISA2 PITPNC1 CST2 FOXL2NB PRR19 MIOX SCAMP5 LPO SP9 PLA2G2F RHBG CATSPER1 CDC25B MATN3 MAPK15 HES4 HAGHL TRIM50 ACOXL TFR2 DSG1 GNMT ABCA10 SETSIP SLC5A2 PRSS2 PTP4A3 ZNF511 SMOX NSG1 SLC38A4 SPNS3 BPIFB2 TNFSF9 CDC42EP2 KLHL17 NR4A3 HBQ1 SLC10A4 KLK12 CHRNA5 BTC KRT83 TMIGD3 NPC1L1 CCN6 PKD1L3 HOXA9 PCDHGA1 TMEM74B CA9 MYL12BP2 KBTBD13 PRR9 POLB SCD BEAN1 SLC38A5 CST5 PAX9 SP5 AQP6 LYG1 CD55 AMBP DNAH5 CSF2 HYAL3 F2RL2 STPG4 C2CD4B PNPLA7 SERPINB7 LVRN SH2D6 FGB ZNF528 HPSE NEFL C16orf96 IBSP CABYR MSX2 LEMD1 DUSP1 C6orf15 TEX22 PLA2G3 TMPRSS13 TSFM TFAP2A SLC22A3 TMEM270 HCRT NEB BMP4 CD300LG IFITM5 FAM227A SEMG2 KRTAP5-4 ATP2A1 MGAT5 ZNF579 HOXB8 ANGPT2 TH HPN KRTAP3-1 OTOA C19orf81 HPDL HEPHL1 KLHL31 CCL26 CFAP73 ORM1 ITIH6 FGFRL1 NPIPB13 MEIOSIN FGGY DMRT3 ZNF497 HS3ST4 SAMD9 CDH7 MADCAM1 PTRH1 SMTNL2 FOXD1 COL9A3 TRIM72 CYP4F3 PLEKHG4 LGALS9B NEUROG2 LTB4R2 WDR97 MACROD1 SEMA3F ST6GALNAC1 EFHC2 LRRC36 CXCL2 AKR1C2 ACP4 LDHB RIBC2 PLAAT3 CSTL1 PRELID3A OXTR GABRE IER5L STX1A KCNIP1 PGGHG LRP2 IGFL2 TRIM7 NT5DC4 NTRK3 CCDC85B SPMIP1 HOXC13 GNGT1 DNASE1L2 RIPPLY1 SEC14L2 CLPSL2 UNC5D SBK1 AGT CELA3B MPP3 ARSH APOA2 FOXRED2 GJA3 CHI3L1 FGF20 CBARP TRIM29 ZNF695 IL11 CHN2 CNTD1 PROCR AFP NPIPB5 ZNF415 TESC ACBD7 CYP8B1 SPACA3 CITED4 ME1 RNF183 CLCN4 ARMC2 CCR9 IFITM3 KIR2DL4 CST1 PABPN1 SLC4A10 VGF CALHM3 AKR1C4 DDIT3 KIF21B UPK1A TMEM52B LRRN4 KCTD14 CYP26A1 HILPDA SSTR1 IER3 KISS1R GRP HOXC12 TM4SF19 KDELR3 SUPT4H1 PHF20L1 ERVMER34-1 SERPIND1 LOC102723407 BLACAT1 HDAC10 CFAP161 IL1R2 MELTF SLCO1A2 IL23A AMH SAPCD1 NEIL2 GJC3 CLDN16 UNC5A B3GNT4 MMP1 CAMK2N2 PHLDA2 HNRNPA1L3 SLC39A1 HGD PTCD1 LRRC34 RPL17 CALB1 COL28A1 MUC6 SEZ6L2 PRR22 CLCNKB SERPINA10 WDR24 HBA2 CNTNAP3B ASXL3 ASCL2 KIT EPYC ONECUT2 PAQR4 HSF4 TMEM132A TNNT3 ABCA12 GAPDH KRT80 PRSS33 LY6G6F SLC37A2 C1QTNF8 PGP SIX2 CMTM7 BNIPL CYP27B1 IGFL4 ZIC5 PLK3 COMT DIRAS2 PRSS53 SPP1 CDH15 FGF17 FBXW10B TLX3 KRT9 SLAMF9 NUDT14 SPZ1 CPLX1 NOP2 DLX3 DLX6 SPINK5 RSAD2 MFSD6L IL40 RIIAD1 SIRAL2 MANEAL APELA TMEM63C DUSP15 GNG10 CLCF1 PLAC1 RTN4RL2 DEXI NKPD1 KCNS3 MCEMP1 KCNK2 OR51E1 CCL3 GPHRB TULP3 PTK7 PRC1 ANXA3 PILRB SLCO1B3 FKBP10 TPH1 CPS1 ADRA1B CCDC13 ODAM CFAP45 TBX5 TNFRSF11B FAM222A SPEF1 ASIC4 MMP13 GAS2 CHRNA6 REN VWA2 COL27A1 LPCAT1 RAPGEFL1 SLC14A2 GJB3 P2RY4 FOXP3 EPB41L4A UCN3 DNAAF4 CCL25 ALDH4A1 LOC100533997 RHOD INHBB LCN15 TNFSF11 TUBB3 DNAAF11 LGR6 FAM131C SPOUT1 TNNT1 ITPRID1 COXFA4L2 GBX2 C1QTNF5 ADAMTSL5 SLC30A8 CATSPERG LY6E CD207 CEL SSC4D TNFRSF12A SKAP1 STK32C SPNS1 DNAH12 CDKN2A PIERCE1 CCL24 ASCL5 SLC35E4 SLC7A11 TPGS1 CYB5R2 NXPH4 BHLHE40 LMTK3 MAGEA12 PCED1A ABHD2 RSPH14 SPATA6L SLC8A3 ANKRD23 ADH1A SLC25A29 GSTM2 ALKAL1 PITX1 KL KCNK9 MAGEA11 REP15 AKNAD1 CKLF-CMTM1 PAPPA2 CDH6 PKD1L2 SLC60A1 SPNS2 UNC5CL LTB4R GARIN5A STYXL2 PTOV1 CCDC148 CBY2 HDAC9 SLC22A11 BTBD16 GAST SLC2A1 POU3F2 FANCG PYY BIRC7 SP6 MORC4 TSPEAR KCP SERPINB5 NTMT2 REX1BD FEZF1 MLXIPL GPR3 LY6G6D SFXN3 EME2 FGG HAUS7 ERVV-2 ERO1A ULBP2 TNK2 MSX1 MAT1A TMEM88 IFNE CPZ TNS4 ABLIM2 SEMA3D PLSCR3 VASH2 GCKR LIPG MYCN SYCE3 H2AC25 RIPPLY3 EPHX4 SAMD13 TRIM16 PIWIL4 SCTR C16orf54 CRLS1 CHKB DUSP21 CLEC4M RUBCNL MMP3 ATP6V0A4 DRD2 PLEKHB1 CDH24 RAB36 CDK5RAP3 FADS3 FOXA2 NFE2 SMIM3 AKAP7 UBD ODAD1 CD160 MC1R F2 ZNF771 DPF1 CXCL16 FXYD5 ARHGEF28 CCDC192 REM2 BMP7 ST8SIA3 SMIM36 CECR2 PAEP PLIN4 ERP27 POU6F2 S100A3 CLDN18 RIMS3 PRSS22 GRB10 GNA15 GGH ASB11 NRG4 CDKL2 CYP4B1 CLDN8 FEZF2 RCOR2 SOX12 PF4 ARID3A GFRA3 TMEM145 CYP26B1 PGLYRP4 DCDC2 CIMIP2C B4GALNT4 PRSS51 PMEPA1 AKAP5 FZD10 NSMF SCNN1G GOLT1A ASIC3 PPM1J LCN12 LY6G5C TSPAN5 MMP20 RAD51AP2 DRAM2 MMP7 KRT32 ZMAT4 SIX4 MAGEA3 SSTR5 PROX1 RTEL1 S100A1 SIM2 ITM2A CTU1 CATSPERQ STXBP1 GJB4 LRRC73 LYZL4 ZIC2 DSCAML1 HMGA2 IGFBP3 HRK RNF24 CARMIL3 CLDN1 KLK15 PHGDH SLC47A1 FKBP2 SLCO1B1 C8orf74 ERV3-1 ZHX1-C8orf76 SMKR1 LIPC RASSF10 PODXL RAET1L CPN1 LAMC2 MEGF6 MUC21 TPPP2 CREG2 LY6G6F-LY6G6D LEP ST6GALNAC3 POLR2J3 FAM181B CBX2 GZF1 PEMT RNF227 SEC14L5 DCLK3 FBXO39 PLCXD3 F7 SEZ6L CACNG8 SYN2 FCN3 PGC SPTBN5 MAP1LC3C RBM24 ADAMTSL2 PLEKHS1 ALPP GALK1 GRHL3 TCP11 RPS17 SCN3B PKM OTUB2 INPP5D KIAA2012 EVA1A PBX4 KCNS2 LRRC8E SH2D5 AQP2 GTF2H4 BTN1A1 ANXA10 SLC9A5 FGFR4 KCNQ1 PCSK4 TNNI3 SLC4A11 ABCC8 EYA1 PHACTR3 FCRLB KRT31 IL24 LCN6 GLS2 MT-CO1 ETV5 PDE3A ARHGAP40 TIPE3 REG4 TAS2R38 GRIA1 CCDC33 SH2D1B AVPR1B SERPINE2 SCX RDH10 OBP2B SAA4 GLYATL1 LCN2 P4HA1 CYP2D7 BBC3 HAPLN3 ABCC2 DYNLT2B ACSL6 LUZP2 INHA HSD3B2 DDN CAGE1 MAP7D2 SOX9 WIPF2 MAGEB17 EPHB3 TINCR NANOS3 FCHO1 LGR5 NPW CYP24A1 GRM8 VEGFA AHSG SRL SYT12 FAM24B SLC22A15 CST6 HS3ST6 SPDYC SYTL1 CALCA PPP1R13L DUSP10 SYNDIG1L SMAD6 MZF1 MYO7A PADI1 S100A5 SGSM1 FGA MUC16 NCOA7 P3H4 CPNE9 SLC13A3 CCL16 PTPRT TTLL3 PCBP4 TPSG1 MTG1 FGF19 FOLR1 BEST3 IFI6 NKD2 CEMIP IRF9 BAAT WDR72 CLDN2 TMEM255B CYP27A1 DKK1 FRRS1 COL6A5 SNTB1 CELSR3 SYCE2 TEX19 TRIM54 IZUMO1 GAD1 P3H2 C15orf62 FADS1 SHOX2 DCSTAMP HSPA2 MESP2 ABCB6 HCAR1 FGF18 C2 TRIP6 CDC6 MYO18B ZMYND15 FSCN1 GRHL1 MUCL1 DNAH10 SLC6A20 PANX2 MMP27 UCN KRT35 LIF KLRG2 CELSR2 NKD1 CNGA3 GDPD5 PHYHD1 PRR7 NMB NPIPB4 TAS1R1 SVOPL LAMC3 ADA TRIB3 F5 MST1 ZFP2 IPO4 TBX20 PDX1 VGLL1 SHOX PTPRO ZNF750 PALM3 PRKCG PTPN13 CYP11A1 GBP7 PARD6A PTF1A GABRP JTB FOXI3 IGF2BP1 DUSP4 SRMS TGFBI EPHX3 LRRC9 DPEP1 UPK2 SOCS2 WNT11 AXIN2 GSTP1 B3GNT7 KRTAP5-1 BEX1 SHH TPO HTR1D PCDHB14 USP26 BRSK2 CHRM4 SLC17A9 SLC27A5 KISS1 COCH CCDC28B UCHL3 PLEKHN1 CXCL17 ONECUT3 RGR MORN3 SIGLEC16 CCNO SULT2B1 GZMB RP1L1 RAC3 CLDN9 PCP2 ASPSCR1 BHLHA15 TMEM132B SALL4 LHB PCSK9 FAM240A MOK OVGP1 LARGE2 ULBP3 MUCL3 SRD5A3 UNC93A DUOXA2
